Paper: PMC6756023
Gene lists read by software from the paper's tables and supplementary files (Rummagene). Names were converted to human gene symbols, whatever the organism studied; row order is not kept.

Column: 41388_2018_635_MOESM5_ESM.docx-0-GENE
Caption: Supplementary Table 2
Genes (16): CCL23, CMTM3, CXCL1, CXCL16, CXCL17, CXCL2, IL12A, IL15, IL18, IL6, IL7, LIF, NAMPT, OSM, TNFSF10, XCL2

Column: 41388_2018_Article_635.nxml--GENE
Caption: bCAFs, that are the major constituents of breast cancer stroma. As shown in Table **1**  Correlations between stromal score and apoptosis-related gene mRNA expression from TCGA data portalCASP3BCL2L11BCL2BIDAPAF1CASP7MCL1PMAIP1CASP10BADBAXCASP6CASP9BCL2L1BAK1CASP8
Genes (15): APAF1, BAD, BAK1, BAX, BCL2, BCL2L1, BCL2L11, BID, CASP10, CASP3, CASP6, CASP7, CASP8, CASP9, PMAIP1
